Gene lists read by software from the paper's tables and supplementary files (Rummagene). Names were converted to human gene symbols, whatever the organism studied; row order is not kept.

Genes (13): ADCY1, ADCY2, ADCY3, ADCY4, ADCY5, ADCY6, ADCY7, ADCY8, ADCY9, IL6, PDE4A, PDE4B, PDE4D
Column: DataSheet1.pdf-0-Unnamed_0

Genes (7): ADCY1, ADCY3, ADCY6, ADCY7, ADCY9, PTGER3, PTGER4
Column: DataSheet1.pdf-1-EP2

Paper: PMC11306203
